Paper: PMC13517366
Source: Rummagene, which extracts columns of genes from supplementary tables. Genes are given as human symbols even where the study used another organism, and not in the table's order.

Column: v1.xml-Table_1-Gene
Genes (7): FGFR3 GAPDH MBP NGFR SNAP25 SV2A SYT1
